Paper: PMC13812720
Gene lists read by software from the paper's tables and supplementary files (Rummagene). Names were converted to human gene symbols, whatever the organism studied; row order is not kept.

Column: v1.xml-Table_1-AQPs
Genes (5): AQP1, AQP3, AQP4, AQP7, AQP9
